Source: Rummagene, which extracts columns of genes from supplementary tables. Genes are given as human symbols even where the study used another organism, and not in the table's order.

Genes (19): ERN1 IGF1R INSR INSRR IRAK1 IRAK4 JAK1 JAK2 JAK3 KDR LIMK1 LRRK2 MAP2K1 MAPK1 MAPK10 MAPKAPK2 MAPKAPK3 STK10 STK11
Column: cn5b00002.nxml--kinase_3
Caption: A large-scale hierarchical kinase screen approach6 was used to demonstrate (Table **3**)  Large Scale Hierarchical Kinome ScreenSac(I-530)Sac(341M)SRPK1SRPK2STK25STK33SykTAK1TAO1TAO2TAO3TBK1Tec actTGFBR1Tie2Tie2(849W)Tie2(Y8978)TLK1TLK2TrkATrkBTrkCTSSK1TSSK2TxkTYK2ULK2ULK3Wee 1WNK2WNK3VRK2YesZAP-70ZIPK

Genes (21): MAP3K9 MARK1 MELK MINK1 MST1 NEK11 NEK2 NEK3 NEK6 NEK7 NEK9 NLK PAK1 PAK2 PAK4 RPS6KA4 RPS6KA5 SRPK3 STK24 STK26 STK3
Column: cn5b00002.nxml--kinase_4

Genes (20): DAPK3 SRPK1 SRPK2 STK25 STK33 TAOK2 TBK1 TGFBR1 TLK1 TLK2 TSSK1B TSSK2 TYK2 ULK2 ULK3 VRK2 WNK2 WNK3 YES1 ZAP70
Column: cn5b00002.nxml--kinase_7

Paper: PMC4404319
